Source: Rummagene, which extracts columns of genes from supplementary tables. Genes are given as human symbols even where the study used another organism, and not in the table's order.

Genes (44): AGER, AGRN, AGRP, ANGPTL4, ATP5IF1, CCL21, CCL28, CCN2, CLEC4D, CXCL10, CXCL17, DAG1, DFFA, DNPH1, EGLN1, ENAH, ENPP7, ESM1, FST, GMPR, GZMB, HEXIM1, HR, ICAM4, IRAK1, LAP3, LHPP, MATN2, MGMT, MZB1, NBN, NCF2, NPPC, NTF3, OSM, PAPPA, PIK3AP1, PKLR, PSIP1, RABGAP1L, TNFRSF13B, TPP1, VEGFA, VEGFD
Column: JAH3-13-e032888.nxml-Table_2-Protein

Genes (50): AGER, AGRN, AGRP, ANGPTL4, CCL21, CCL28, CCN2, CLEC4D, CLSTN2, CRIM1, CXCL10, CXCL17, DAG1, DFFA, DNPH1, EGLN1, ENAH, ENPP7, ESM1, FST, FSTL3, GMPR, GZMB, HEXIM1, HGF, ICAM4, IRAK1, LAP3, LHPP, MATN2, MGMT, MZB1, NBN, NCF2, NPPC, NTF3, OSM, PAPPA, PIK3AP1, PKLR, PLAUR, PSIP1, RABGAP1L, SPON1, TGFA, TGFB1, TNFRSF13B, TPP1, VEGFA, VEGFD
Column: JAH3-13-e032888-s001.pdf-3-Unnamed_0

Genes (6): CLSTN2, CRIM1, FSTL3, HGF, PLAUR, SPON1
Column: JAH3-13-e032888-s001.pdf-5-Unnamed_0

Paper: PMC11255731
